Paper: PMC6855203
Source: Rummagene, which extracts columns of genes from supplementary tables. Genes are given as human symbols even where the study used another organism, and not in the table's order.

Column: peerj-07-8009-s003.xlsx-Adipose-Gene_Symbol
Caption: with a median value of allelic ratio ranged from 0.68 to 0.82 (Fig. 4A; **File S2**)  Results of ASE genes  Click here for additional data file
Genes (66): ACKR4, ACOT4, ACSL1, ADAM7, ADAMTS12, APOE, ARHGAP29, BCAM, BUD23, CAV1, CCDC24, CCL26, CHST13, CLU, COL4A2, CTSB, DLK1, EHD2, EPHX2, EXOC2, F2RL2, FAAH, FABP3, FAH, FANCG, FASN, FBLIM1, FLVCR2, GALNT16, GPX1, GPX3, GSTM3, HERC5, IGF2R, IVD, KRT31, LAP3, LDHB, LSG1, MAGEL2, MDH2, MFAP2, MGLL, MTURN, NDN, NNAT, OPTN, ORAI2, PDIA3, PEG10, PIGY, PLAGL1, POGLUT3, RIDA, SCD, SGCE, SLC25A34, SLC36A2, SLIT1, SOD1, TAB2, TAF13, TMEM120A, TOP3A, TXNIP, VIM

Column: peerj-07-8009-s003.xlsx-Heart-Gene_Symbol
Caption: with a median value of allelic ratio ranged from 0.68 to 0.82 (Fig. 4A; **File S2**)  Results of ASE genes  Click here for additional data file
Genes (52): ACOT4, AGL, ANKRD39, ANXA5, APOBEC2, ARHGEF10L, ARHGEF2, CAV1, CBR4, CKM, CLU, CRYAB, CTSB, CYCS, CYP27A1, DMAC2, DYNLT5, FBXW11, GGA2, GPX1, LDHB, LIPM, LSG1, MACROH2A1, MDH2, METTL25B, MRPL24, MYH7, MYL2, MYL9, MYOM1, NDN, NDRG4, NDUFA10, NDUFB8, NDUFB9, NEU3, NPNT, NPPA, OPTN, PLAGL1, PPFIBP1, RAB20, RIDA, SGCE, SGCG, SHISAL1, TAB2, TAF13, TNNI3, TNNT2, UGGT1

Column: peerj-07-8009-s003.xlsx-Liver-Gene_Symbol
Caption: with a median value of allelic ratio ranged from 0.68 to 0.82 (Fig. 4A; **File S2**)  Results of ASE genes  Click here for additional data file
Genes (82): A1BG, ABCB11, ACADSB, AGXT2, ANGPTL7, ANPEP, APCS, APOA2, APOC4, APOE, ARHGEF10L, C1RL, CCT8, CLU, CP, CST3, DBI, DHRS4, EIF4EBP2, EPHX2, ERLIN2, F12, F2R, FAAH, FADS6, FAH, FBP2, FCN2, FMO5, FOLR1, FXYD1, G6PC1, GCAT, GOLM1, GPX1, GPX3, GSTA1, GSTM3, HADHA, HMGCL, HNF4A, HSD17B12, HSD17B13, HSD17B14, LDHB, LRG1, LSG1, METTL25B, MFHAS1, MKNK1, MOCOS, MRPL24, MT1A, NAT8, NDN, NMNAT1, NNAT, NUDT9, OPTN, PDIA3, PEG10, PPFIBP2, PXDC1, RIDA, S100A1, SAA4, SEBOX, SELENOP, SERINC2, SFXN1, SGCE, SLC22A1, SLC26A11, SOD1, SPP2, TAB2, TAF13, TGFBI, TM4SF20, TMEM52B, TMPRSS6, TTR

Column: peerj-07-8009-s003.xlsx-Skeletal_muscle-Gene_Symbol
Caption: with a median value of allelic ratio ranged from 0.68 to 0.82 (Fig. 4A; **File S2**)  Results of ASE genes  Click here for additional data file
Genes (26): APOE, DLK1, ENO3, FBXW11, GPX1, GPX2, LDHB, METTL25B, MRPL24, MYH2, MYH8, MYL9, MYOM1, NDN, PDLIM7, PEG10, PIGP, PLAGL1, SGCE, SHISA2, SLN, SYNM, SYPL2, TAB2, TAF13, TCP11L2
